Gene lists read by software from the paper's tables and supplementary files (Rummagene). Names were converted to human gene symbols, whatever the organism studied; row order is not kept.

Genes (10): F8, F10, F2, F5, F11, F7, F3, F12, ATP5PF, F9
Column: TSWJ2012-680108.nxml--Formulation
Caption: **Table 2**  Size, encapsulation efficiency, and % survival in acid condition of prepared formulationsF1F2F3F4F5F6F7F8F9F10F11F12Untreated cellsa

Paper: PMC3354578
